Paper: PMC7329491
Gene lists read by software from the paper's tables and supplementary files (Rummagene). Names were converted to human gene symbols, whatever the organism studied; row order is not kept.

Column: 12935_2020_1373_MOESM4_ESM.xlsx-Supplementary_Table_4-Table_S4_Significantly_mutated_genes_in_CRC_patients_with_LM
Caption: analyses, including CT, LRT, and FCPT, to determine P-values and FDR. A total of 1**4**  Additional file 4: Table S4. Significantly mutated genes in CRC patients with LM
Genes (142): ABCC2, ACP4, ADRB2, AICDA, APC, AQP5, AQR, ARHGAP15, ARHGAP24, ARK2C, ATP10D, ATP11B, BLVRA, C17orf58, CATSPER1, CBY2, CCDC63, CCDC7, CCR7, CEP162, CGB2, CNTROB, CREBRF, CRISPLD2, DCP1B, DIP2C, DNAH17, DPP10, DSCAM, DSG1, ENG, EPHA3, FAM120C, FAM193A, FBXO3, FBXW7, FEM1A, FGD3, GPR149, GSTCD, HHLA1, HMX2, HRNR, HTR2C, IFI27L1, IFT80, INVS, ITGB7, ITGBL1, KBTBD8, KDM4D, KEL, KLHL4, KLRG2, KRAS, KRTAP10-12, LAMA1, LARP4B, LDHC, LGALS13, LINGO2, LMBRD2, LRFN5, LRP1B, LRRC14B, LRRC46, MAGEE2, MAL, MARCKSL1, MARK4, MED24, METTL21C, MMD, MYBPH, MYO10, NEK4, NINL, NPR2, OBSCN, OR2T10, OR51Q1, OR52A1, OR52E2, OR5M11, OR6C1, OR6F1, OR7D2, P2RY1, PARP8, PCDH17, PCDH9, PCDHGA2, PDE6A, PEAR1, PHTF2, PPP1R10, PPP1R35, RBM43, RHAG, RNF113B, RPS6KA6, RRAGB, RSPH6A, RTL4, SAMD4B, SAMD9L, SCGB1D1, SCNN1G, SERPINA9, SIM1, SLC12A1, SLC35G3, SLC39A10, SLC4A5, SLC6A4, SLITRK3, SMAD4, SOBP, SOX17, SOX4, SPATA2L, SPSB4, STAMBP, SYNE1, TCF7L2, TGIF1, TLL1, TMTC2, TOMM70, TP53, TRIM3, UBOX5, UNC13C, XPO4, ZDHHC3, ZIM2, ZKSCAN1, ZNF284, ZNF343, ZNF701, ZNF729, ZNF841

Column: 12935_2020_1373_MOESM3_ESM.xlsx-Sheet1-Unnamed_2
Caption: to be a mutation. We identified 1421 non-synonymous and 841 synonymous somatic SNVs and 11**3**  Additional file 3: Table S3. Summary of synonymous and nonsynonymous somatic mutations identified in the five CRC patients with LM
Genes (1590): AAR2, AASS, ABCA1, ABCA10, ABCA2, ABCA4, ABCA7, ABCC2, ABHD16B, ACACB, ACAD10, ACAN, ACAT1, ACE, ACKR3, ACOD1, ACP4, ACSL6, ACTN2, ACTR3, ACTR6, ACTRT2, ADAM17, ADAM21, ADAM28, ADAMTS14, ADAMTS16, ADAMTS18, ADAMTS3, ADAMTS5, ADAMTS9, ADAMTSL4, ADCK2, ADCY3, ADCY9, ADGRB1, ADGRD1, ADGRG7, ADGRL3, ADGRV1, ADRB2, AGBL4, AGMAT, AHNAK2, AICDA, AIM2, AIRE, AIRIM, AJAP1, AKAP12, AKR1E2, ALB, ALDH1B1, ALG10, ALKBH1, AMBN, AMER2, AMMECR1, AMN, AMOTL2, ANK2, ANKRD13C, ANKRD33, ANKRD33B, ANKRD35, ANKRD36, ANKRD36B, ANKRD36C, ANKRD60, ANLN, ANO3, ANO8, ANOS1, ANTXRL, AOC3, AP1M2, AP5B1, APBA1, APBA2, APC, APCS, APOE, APOL5, APP, AQP12B, AQP5, AQR, ARFGAP3, ARHGAP15, ARHGAP21, ARHGAP24, ARHGAP30, ARHGAP31, ARHGDIA, ARHGEF28, ARHGEF3, ARID1A, ARK2C, ARMCX6, ARSD, ARSG, ASAH2, ASMTL, ASPSCR1, ASTN2, ATAD5, ATG16L1, ATP10D, ATP11B, ATP11C, ATP13A2, ATP13A4, ATP1A4, ATP2C1, ATP7B, ATRN, AVPR2, AXIN1, B3GALT1, B3GNT5, B3GNT8, B4GAT1, BACH1, BCAT1, BCL11B, BCL2A1, BCL9, BCL9L, BEND5, BHLHE22, BICD1, BICRA, BLVRA, BMP6, BMS1, BOC, BPIFB6, BPTF, BRD10, BRIP1, BRME1, BRSK1, BSN, BTNL9, C10orf71, C10orf95, C11orf16, C12orf60, C14orf132, C15orf40, C16orf89, C17orf58, C1QTNF9, C22orf23, C7, C8orf48, CABIN1, CACNA1E, CACNG7, CAGE1, CALHM5, CAMSAP1, CAPN1, CARD6, CARD9, CASKIN2, CASS4, CATSPER1, CBFA2T2, CBLC, CBS, CBY2, CCDC170, CCDC180, CCDC33, CCDC50, CCDC63, CCDC7, CCDC85C, CCDC88C, CCDC92, CCIN, CCNE1, CCP110, CCPG1, CCR7, CD109, CD163, CD1C, CD200R1L, CD33, CD8B, CDC27, CDC42BPB, CDC73, CDH10, CDH17, CDH23, CDH9, CDHR2, CDHR5, CDK11A, CDK5RAP2, CDK5RAP3, CDSN, CDYL2, CEBPB, CECR2, CELA1, CELSR1, CELSR2, CENPI, CEP104, CEP131, CEP162, CEP164, CEP295, CES4A, CES5A, CETP, CFAP161, CFAP184, CFAP47, CFAP54, CFAP70, CFAP74, CFAP97, CFTR, CGB2, CGGBP1, CHAMP1, CHD1L, CHD7, CHD8, CHGB, CHIA, CHPF, CHST12, CIITA, CIROZ, CITED1, CLCA1, CLDN1, CLDN34, CLDN8, CLEC1A, CLEC2A, CNDP2, CNGA4, CNNM1, CNOT12, CNTN1, CNTN3, CNTN6, CNTNAP5, CNTROB, COBL, COBLL1, COG1, COL12A1, COL17A1, COL1A2, COL21A1, COL24A1, COL4A1, COL4A3, COL4A5, COL4A6, COL5A1, COL5A2, COL6A3, COL6A5, COL6A6, COLEC12, COMMD2, COQ8B, CORO2B, CPAMD8, CPEB3, CPLANE1, CPNE7, CPSF1, CPT1B, CPXM2, CPZ, CRABP1, CRACD, CRB1, CREBBP, CREBRF, CRISPLD2, CRYBG2, CRYBG3, CSF2, CSF3R, CSMD2, CSN3, CSTL1, CTBP2, CTCFL, CTDSP1, CTNNA2, CTNNA3, CTR9, CTU2, CUL9, CUZD1, CXCL1, CYP26B1, CYP2C8, CYP2D6, CYP3A5, CYP4A22, CYP4B1, CYP4F11, CYP4V2, DAPK1, DBR1, DBX1, DCAF12L2, DCAF13, DCAF8L2, DCC, DCHS2, DCP1B, DDI1, DDX60, DDX60L, DEFB132, DENND11, DENND5A, DENND6A, DEPTOR, DET1, DHX34, DHX37, DHX57, DIDO1, DIP2C, DIPK1B, DIS3, DISP1, DISP3, DKK3, DLG4, DLG5, DMBT1, DMKN, DMP1, DMRTB1, DMXL1, DNAAF3, DNAH1, DNAH11, DNAH17, DNAH3, DNAH5, DNAJB9, DNAJC10, DNAJC11, DNER, DNHD1, DNMBP, DOC2A, DOCK1, DOCK3, DOK2, DOLPP1, DOT1L, DPEP1, DPP10, DPP7, DPY19L2, DRC2, DRC4, DRICH1, DSCAM, DSCAML1, DSG1, DSG4, DSP, DTHD1, DTNA, DTX1, DUSP3, DYNC1H1, DYNC2H1, EBLN1, ECT2L, EDNRB, EEF2K, EFCAB12, EHD1, EID2, EIF4A1, ELF1, ELP1, ENAM, ENG, ENOSF1, ENPP6, ENTPD2, ENTREP3, EPB41, EPB41L4A, EPG5, EPHA10, EPHA2, EPHA3, EPHA5, EPHA6, EPHX1, EPM2A, EPN2, ERAP1, ERI2, ERICH3, ERMARD, ERN1, ESF1, ESR1, ESRRB, ESYT1, ETV6, EXD2, EXOC2, EXPH5, EYS, F13A1, F2RL1, F5, F7, FAM111B, FAM120C, FAM193A, FAM221A, FAM234B, FAM53A, FAM90A1, FAS, FASN, FAT1, FAT4, FBH1, FBN2, FBXL19, FBXO10, FBXO11, FBXO3, FBXO30, FBXO31, FBXO41, FBXW10B, FBXW5, FBXW7, FEM1A, FER1L5, FGF14, FGF6, FGF9, FGFBP3, FGFR1, FGGY, FHIP1A, FHIP1B, FHOD3, FICD, FLG, FLG2, FMN1, FMO3, FNDC1, FNDC9, FOCAD, FOXA2, FOXB1, FOXE1, FOXRED1, FOXRED2, FOXS1, FPR1, FRG1, FRG2B, FRMD8, FRMPD1, FRRS1L, FSCB, FSIP2, FTCD, FUT1, FXYD3, FZD10, GAA, GAB4, GABRA6, GABRG2, GAL3ST3, GALK2, GALNTL6, GASK1A, GATA4, GCN1, GDF7, GEMIN4, GGACT, GIGYF1, GIMAP7, GIMAP8, GJA1, GJD2, GLB1L2, GLDN, GLI3, GLP1R, GML, GOLGA6L10, GOLGA6L4, GOLGA8J, GPANK1, GPER1, GPR101, GPR108, GPR149, GPR153, GPR158, GPR180, GPR20, GPR37, GPR83, GPT2, GRAMD1B, GRB10, GRIN2C, GRM3, GRM4, GRM6, GRM7, GSTCD, GTPBP1, GYG2, GYS2, HACL1, HAVCR1, HCAR3, HCFC1, HCLS1, HDHD3, HEATR1, HELZ2, HEMK1, HERC2, HHIPL1, HHIPL2, HHLA1, HLA-DPA1, HLA-DPB1, HLA-DQB1, HLA-G, HLF, HMCN1, HMGB4, HMX2, HNF1A, HNRNPCL2, HPGDS, HRNR, HS3ST1, HSPA12B, HSPG2, HTR2C, HUWE1, IFI27L1, IFI44L, IFNL1, IFNL3, IFT54, IFT80, IGDCC4, IGF2R, IGFALS, IGFN1, IGHMBP2, IGSF21, IL12RB1, IL16, IL17RA, IL27RA, IL32, IL3RA, INAVA, INSRR, INTS1, INTS11, INVS, IQCE, IRF2BP1, IRF2BP2, IRF7, IRGQ, IRX1, IRX2, IRX4, ISG15, ITGA10, ITGB7, ITGBL1, ITPRID1, ITPRIPL1, IVL, JAG1, JCAD, JMJD1C, KANK1, KANK2, KANSL1, KBTBD8, KCNA6, KCNAB2, KCNK16, KCNN3, KCNU1, KCNV2, KCP, KDM2A, KDM4D, KDM4E, KEL, KHDC3L, KIAA0040, KIAA0319L, KIAA1549L, KIAA2012, KIF17, KIF1A, KIF20B, KIF26A, KIF3B, KIFC1, KLF14, KLHL32, KLHL4, KLHL40, KLRG2, KMT2C, KMT2D, KNG1, KNL1, KPNA7, KRAS, KREMEN2, KRI1, KRT24, KRT37, KRT6A, KRT83, KRTAP10-1, KRTAP10-10, KRTAP10-12, KRTAP10-4, KRTAP19-8, KRTAP4-12, KRTAP4-2, KRTAP4-4, KRTAP7-1, KRTAP9-3, KRTAP9-8, LAMA1, LAMA3, LAMC3, LATS2, LAX1, LBH, LCE1D, LCE2B, LCP1, LDHC, LDLRAP1, LDOC1, LGALS13, LGI4, LHX8, LIG3, LILRA2, LINGO2, LIPC, LIPF, LLGL2, LMBRD2, LMTK3, LONRF3, LOXL2, LPA, LPCAT1, LRCH4, LRCOL1, LRFN5, LRIT3, LRP1, LRP1B, LRP2, LRP3, LRRC10B, LRRC14B, LRRC32, LRRC34, LRRC46, LRRC7, LRRC75A, LRRD1, LRRIQ1, LRRK1, LRRN4, LRTM3, LUZP1, LUZP2, LVRN, LZTS1, MADD, MAF, MAFA, MAFB, MAGEB17, MAGEB2, MAGEB5, MAGEC2, MAGEC3, MAGEE2, MAGEL2, MAGI1, MAGI3, MAL, MALRD1, MAP1LC3C, MAP2, MAP2K3, MAP2K7, MAP3K20, MAP3K5, MAP3K9, MAPK8IP2, MAPRE1, MARCKSL1, MARK4, MAST1, MAT1A, MATN2, MBOAT2, MCC, MCCC2, MCF2L, MDGA2, MDN1, MED24, MEGF6, MEN1, METTL13, METTL21C, METTL27, METTL4, MEX3C, MFSD12, MFSD6, MGA, MGAT4C, MIA, MICA, MICAL1, MICAL2, MIF4GD, MINAR1, MINK1, MKI67, MKKS, MKNK2, MLLT6, MLNR, MMAA, MMD, MMD2, MMP21, MMP8, MMS22L, MON2, MOV10, MOV10L1, MPDZ, MPPE1, MRAS, MROH2A, MROH2B, MROH6, MRPL12, MRS2, MS4A15, MSH6, MSR1, MSS51, MST1R, MTHFD1L, MTHFD2L, MTMR11, MTMR7, MTNR1B, MTREX, MUC12, MUC16, MUC19, MUC22, MUC3A, MUC4, MUC5B, MUC6, MUC7, MUCL3, MVD, MVK, MXRA5, MYADML2, MYBPC3, MYBPH, MYH10, MYH13, MYH2, MYH3, MYH6, MYH7B, MYLK4, MYO10, MYO18A, MYO18B, MYO1E, MYO1G, MYO3B, MYO9B, MYOC, MYOD1, MYOM3, MYORG, NAALAD2, NAALADL2, NACAD, NALCN, NAT2, NAV2, NAV3, NBAS, NBEA, NBPF1, NCAM1, NCAM2, NCKAP5, NCOR1, NDST1, NDUFS2, NEB, NEBL, NEFM, NEK4, NEO1, NEURL3, NF1, NFAM1, NFE2L2, NIBAN1, NIFK, NIN, NINL, NKAIN4, NKAPL, NLGN4X, NLRP4, NOC3L, NOP58, NOTCH1, NOTCH3, NOVA1, NPAP1, NPAS1, NPAS2, NPEPL1, NPIPB11, NPIPB4, NPR2, NPSR1, NR1H4, NR2E1, NR5A1, NRF1, NTAQ1, NUDT15, NUDT19, NUGGC, NUP107, NUP210, NUP210L, NUP54, NUTM2F, NWD1, NXPE4, OASL, OBSCN, OBSL1, OOEP, OPRM1, OR10G3, OR10G7, OR10H2, OR10H5, OR10J5, OR10P1, OR11H12, OR12D2, OR13D1, OR13H1, OR14J1, OR1L1, OR1L8, OR1S1, OR2H1, OR2M5, OR2T10, OR2T34, OR2T6, OR2Y1, OR2Z1, OR4C15, OR4D1, OR51B2, OR51G1, OR51Q1, OR52A1, OR52E2, OR5H6, OR5M11, OR6C1, OR6F1, OR6K2, OR6K3, OR6M1, OR7A5, OR7D2, OR8J3, OR9K2, OR9Q2, OSCP1, OSGIN1, OSTN, OVGP1, OXER1, OXGR1, OXNAD1, P2RY1, PABPC1, PALLD, PAM, PARD6G, PARP8, PAX9, PAXBP1, PBRM1, PCDH11X, PCDH15, PCDH17, PCDH19, PCDH8, PCDH9, PCDHA2, PCDHA3, PCDHA6, PCDHA9, PCDHB10, PCDHB11, PCDHB16, PCDHB2, PCDHB3, PCDHB6, PCDHB7, PCDHGA1, PCDHGA2, PCDHGA5, PCDHGA7, PCDHGB5, PCNT, PCNX2, PCSK2, PCSK6, PCYOX1L, PDCD6IP, PDE2A, PDE6B, PDE9A, PDIA2, PDK4, PDZD2, PEAR1, PERM1, PEX1, PFDN2, PGBD1, PHACTR1, PHACTR4, PHETA1, PHF3, PHLDB2, PHLDB3, PHTF2, PI4KA, PIGG, PIK3CA, PIN4, PIR, PITPNM3, PIWIL1, PJA2, PKD1L2, PKD2, PKD2L1, PLA2G4F, PLA2G6, PLAGL2, PLBD1, PLCD4, PLCG2, PLD5, PLEC, PLEKHA6, PLEKHG1, PLEKHG4B, PLEKHH1, PLEKHH2, PLG, PLIN4, PLK4, PLXDC2, PLXNB1, PML, PMS1, PNPLA7, PODXL, POLN, POLR2J, POM121L2, POMT1, POR, POT1, POTEC, POTEH, POTEJ, POU4F2, PPARD, PPFIA4, PPM1E, PPP1R10, PPP1R15A, PPP1R18, PPP1R35, PPP1R9B, PPP2R5C, PRAMEF1, PRAMEF12, PRAMEF2, PRAMEF4, PRB1, PRDM11, PRDM15, PREX2, PRKAB1, PRKAR2B, PRKCSH, PRKD3, PRKN, PRM3, PROSER1, PRPF3, PRPF38B, PRPH2, PRR18, PRR21, PRR23C, PRR36, PRRC2B, PRSS57, PRUNE2, PSMG1, PTGER2, PTH2, PTOV1, PTPN3, PTPRC, PTPRD, PTPRH, PTPRJ, PTPRM, PTPRN2, PTPRO, PTPRT, PUDP, PXDN, PXDNL, PYGO1, PYROXD2, PYY, PZP, QDPR, QPCT, QRFPR, QRICH2, QTGAL, RAB38, RADIL, RAET1G, RALGAPA1, RAP1GAP2, RARS2, RASA2, RASSF1, RBBP8, RBFOX1, RBL2, RBM11, RBM43, RBMX, RCVRN, RECK, RECQL4, RELA, RESF1, REXO4, RFC1, RFPL3, RGS7BP, RGSL1, RHAG, RHBDF1, RHBG, RHNO1, RHOBTB2, RIC8A, RIOK1, RLBP1, RLN3, RNASE10, RNF113B, RNF145, RNF152, RNF157, RNF17, RNF212B, RNF44, RNPEPL1, ROBO2, ROGDI, ROS1, RPGRIP1L, RPL19, RPRD2, RPS6KA6, RPS6KL1, RPTN, RRAGB, RRP12, RSF1, RSPH6A, RTEL1, RTL4, RUFY4, RWDD3, RYR1, SAC3D1, SALL1, SALL3, SAMD10, SAMD4B, SAMD9L, SAPCD2, SBF1, SBF2, SCAF4, SCD, SCEL, SCGB1D1, SCN3A, SCN4A, SCN5A, SCNN1D, SCNN1G, SEC14L3, SEMA3C, SEMA3E, SEMA3G, SEPTIN4, SERPINA4, SERPINA7, SERPINA9, SERPINB10, SERPINB12, SERPINB3, SERPINB8, SERPINC1, SETD1B, SFI1, SFTPA1, SGSM1, SGTA, SH3GL3, SH3RF2, SHANK3, SHB, SHCBP1L, SHISA6, SHISA9, SHMT1, SHROOM4, SIGLEC1, SIGLECL1, SIM1, SIRPG, SKIDA1, SLC12A1, SLC14A1, SLC15A1, SLC15A2, SLC16A10, SLC17A3, SLC17A6, SLC18A3, SLC19A3, SLC1A6, SLC22A24, SLC25A10, SLC25A2, SLC34A1, SLC34A3, SLC35G3, SLC35G4, SLC38A8, SLC39A10, SLC39A14, SLC47A2, SLC4A3, SLC4A5, SLC52A1, SLC52A3, SLC5A10, SLC68A1, SLC6A18, SLC6A4, SLC6A5, SLC6A6, SLC6A9, SLC9A4, SLCO2B1, SLFN5, SLIT3, SLITRK1, SLITRK3, SMAD3, SMAD4, SMARCC1, SMG7, SNX1, SNX25, SOBP, SOCS5, SORCS3, SORL1, SOX17, SOX21, SOX4, SP140, SP8, SP9, SPACDR, SPAG16, SPAG17, SPANXN2, SPATA13, SPATA2L, SPATA31A3, SPATA31C1, SPATA31C2, SPATA31H1, SPATA32, SPDYE1, SPECC1L, SPEM1, SPHK1, SPINK5, SPMAP2, SPMAP2L, SPNS1, SPOUT1, SPP1, SPPL2B, SPSB4, SPTLC3, SREK1, SSH1, SSTR1, ST18, STAB2, STAMBP, STARD10, STAT2, STEAP3, STING1, STK10, STKLD1, STPG2, SUGCT, SULT1C3, SULT2B1, SUMO4, SUPT5H, SVOPL, SYCP2, SYNE1, SYNE3, SYNM, SYT8, SYT9, SZT2, TACC3, TAF5, TAGLN3, TANC1, TARBP1, TAS2R30, TAS2R42, TBC1D26, TBC1D2B, TBC1D9, TBL3, TBX4, TBX6, TCF3, TCF7L2, TCFL5, TECPR2, TEKT3, TEKT4, TEKTIP1, TENM1, TENT4B, TENT5A, TEP1, TEX11, TEX14, TEX47, TGFBI, TGIF1, TGM1, TGM5, THADA, THBS2, THEM6, THSD1, THSD7A, THTPA, TICAM1, TICRR, TJP2, TLL1, TLN2, TLR3, TLR7, TMBIM1, TMC3, TMC6, TMCC1, TMCO4, TMED5, TMEM102, TMEM108, TMEM121B, TMEM132B, TMEM151B, TMEM187, TMEM200A, TMEM212, TMEM221, TMEM232, TMEM26, TMEM59, TMPRSS11A, TMPRSS13, TMPRSS6, TMTC2, TNC, TNF, TNFRSF14, TNFSF12, TNFSF13, TNIK, TNIP2, TNKS, TNRC18, TNRC6A, TNS1, TNXB, TOGARAM2, TOMM40, TOMM70, TOP2B, TOR1A, TOX2, TP53, TP53BP2, TP53TG3D, TRAPPC10, TRAPPC8, TRIM2, TRIM3, TRIM49C, TRIM58, TRIM64B, TRIM64C, TRIM72, TRPA1, TRPC7, TRPM2, TRPM8, TRPV3, TSC2, TSFM, TSGA10, TSPOAP1, TTC13, TTC16, TTC28, TTC29, TTC34, TTC7B, TTI2, TTN, TUBA1A, TUBA3E, TUBAL3, TUBB4A, TUBGCP5, TUBGCP6, TXLNG, U2SURP, UACA, UBALD1, UBE3B, UBOX5, UBQLNL, UGT2B28, UMPS, UNC80, UNK, UPK3B, UQCRC2, UQCRFS1, URB1, USH2A, USP13, USP25, VANGL1, VARS2, VCAN, VEGFD, VENTX, VEZT, VPS11, VPS13A, VPS8, VRTN, VSIG4, VWA2, WDFY4, WDR3, WDR43, WDR62, WDR64, WDR72, WDR77, WDR81, WFDC3, WHRN, WLS, WNK1, WNK3, WNT5B, WWC1, XIRP2, XPO4, YBX3, YDJC, YWHAG, ZAP70, ZBED4, ZBTB1, ZBTB10, ZBTB14, ZBTB2, ZBTB38, ZC3H3, ZC3H6, ZC3HAV1, ZCCHC14, ZCCHC9, ZDBF2, ZDHHC11, ZDHHC3, ZFHX3, ZFHX4, ZFP28, ZGLP1, ZIC2, ZIC3, ZIM2, ZKSCAN1, ZKSCAN4, ZMIZ2, ZNF100, ZNF112, ZNF117, ZNF132, ZNF133, ZNF142, ZNF169, ZNF17, ZNF208, ZNF217, ZNF221, ZNF223, ZNF224, ZNF229, ZNF254, ZNF284, ZNF316, ZNF333, ZNF335, ZNF33A, ZNF343, ZNF358, ZNF382, ZNF385D, ZNF407, ZNF429, ZNF432, ZNF470, ZNF479, ZNF492, ZNF513, ZNF529, ZNF530, ZNF536, ZNF541, ZNF582, ZNF585B, ZNF592, ZNF595, ZNF600, ZNF615, ZNF648, ZNF665, ZNF671, ZNF701, ZNF705G, ZNF707, ZNF716, ZNF717, ZNF726, ZNF729, ZNF736, ZNF749, ZNF765, ZNF774, ZNF778, ZNF80, ZNF804A, ZNF816, ZNF831, ZNF836, ZNF841, ZNF843, ZNF880, ZNF91, ZNF99, ZNRD2, ZP2, ZRANB1, ZRANB3, ZSCAN20, ZSCAN31, ZSWIM5, ZZEF1
